Paper: PMC10359996
Gene lists read by software from the paper's tables and supplementary files (Rummagene). Names were converted to human gene symbols, whatever the organism studied; row order is not kept.

Column: fnins-17-1223747.pdf-3-Target_gene
Genes (10): CDK5, GCH1, LRRK2, PARK7, PINK1, PLA2G6, PRKN, SNCA, UQCRC1, VPS35
